Paper: PMC11180768
Gene lists read by software from the paper's tables and supplementary files (Rummagene). Names were converted to human gene symbols, whatever the organism studied; row order is not kept.

Column: fonc-14-1407795.nxml-Table_1-Outcome
Genes (13): A4GALT, CTSF, DNPH1, GCDH, GDI2, GPX1, HAPLN4, LAYN, PARK7, PDCD6, POGLUT3, SEMA4A, SNUPN

Column: Image_1.pdf-0-Unnamed_1; Table_1.xlsx-Table_S2-Unnamed_1
Genes (15): A4GALT, CTSF, DNPH1, GCDH, GDI2, GPX1, HAPLN4, LAYN, MST1, PARK7, PDCD6, POGLUT3, SEMA4A, SNUPN, TLR1

Column: Table_1.xlsx-Table_S1-Unnamed_1
Genes (1565): A1BG, A2M, A2ML1, A4GALT, AARS1, ABHD10, ABLIM3, ABO, ACAA1, ACADM, ACADVL, ACAN, ACAT1, ACAT2, ACBD6, ACE, ACOT13, ACP1, ACP3, ACP5, ACP6, ACTN1, ACVRL1, ACY1, ACYP2, ADA2, ADAM22, ADAM23, ADAMTS13, ADAMTS5, ADAMTSL1, ADAMTSL2, ADGRE2, ADGRF5, ADGRG1, ADH1A, ADH1B, ADH1C, ADH4, ADH5, ADH6, ADH7, ADIPOQ, ADK, ADSL, ADSS1, AFM, AFP, AGER, AGFG1, AGRN, AGRP, AGT, AHSG, AIDA, AIF1, AIF1L, AK1, AKR1A1, AKR1B1, AKR1C3, AKR1C4, AKR1D1, AKR7A2, AKR7A3, ALAD, ALCAM, ALDH3A1, ALDOC, ALKBH3, ALPG, ALPP, AMBP, AMIGO2, AMY1A, AMY2A, AMY2B, ANG, ANGPT1, ANGPT2, ANGPTL1, ANGPTL3, ANGPTL4, ANPEP, ANTXR2, ANXA1, ANXA11, ANXA2, ANXA4, ANXA7, AOC1, AP1G2, AP2A2, APCS, APEX1, APLP1, APLP2, APMAP, APOA4, APOA5, APOBEC3G, APOC1, APOC3, APOE, APOF, APOH, APOL1, APOL3, APOM, APP, APRT, ARF4, ARFIP1, ARHGAP1, ARHGAP25, ARHGAP45, ARHGDIB, ARHGEF25, ARL3, ARRB1, ARSB, ARSK, ART3, ART4, AS3MT, ASAH2, ASF1A, ASGR1, ASIP, ASL, ASPH, ASPN, ASRGL1, ATF6B, ATOX1, ATP1B2, ATRN, ATXN3, AZGP1, B3GAT3, B3GLCT, B3GNT2, B3GNT8, B4GALT1, B4GALT2, B4GALT6, B4GALT7, BCAM, BCAN, BCAT2, BCHE, BDH2, BDNF, BIN1, BLVRA, BLVRB, BMP1, BMP10, BMP7, BMPER, BOC, BOLA1, BOLA3, BPGM, BPHL, BPI, BPIFB1, BPNT1, BPNT2, BRSK2, BST1, BTD, BTN3A1, BTN3A3, BTNL8, C11orf68, C1QC, C1QL1, C1QTNF3, C1QTNF5, C1QTNF9, C1R, C1RL, C1S, C2, C3, C4BPA, C5, C6, C7, C8G, C9, CA1, CA10, CA11, CA13, CA3, CA6, CAB39, CACNA2D3, CACYBP, CADM1, CADM2, CALCB, CALCOCO2, CAMK2D, CAPG, CAPN2, CAPZA1, CARS1, CASP3, CAT, CBL, CBLN1, CBLN4, CBR1, CBR3, CCDC126, CCDC134, CCDC50, CCDC80, CCL11, CCL14, CCL15, CCL16, CCL17, CCL18, CCL21, CCL22, CCL23, CCL25, CCL28, CCL3, CCL3L1, CCL5, CCL7, CCL8, CCM2, CCN4, CCN5, CCNH, CCT5, CD109, CD14, CD163, CD177, CD200, CD200R1, CD209, CD244, CD248, CD274, CD300A, CD300C, CD33, CD4, CD46, CD48, CD55, CD58, CD59, CD5L, CD68, CD72, CD8A, CDCP1, CDH17, CDH5, CDHR5, CDNF, CDON, CEACAM8, CEL, CELA2A, CEMIP2, CERT1, CES1, CFB, CFD, CFH, CFHR1, CFHR2, CFHR4, CFHR5, CFI, CHAD, CHGA, CHGB, CHI3L1, CHI3L2, CHIT1, CHKB, CHL1, CHMP2A, CHMP2B, CHRDL2, CHST1, CHST11, CHST12, CHST15, CHST4, CHST9, CILP2, CKMT1A, CLEC11A, CLEC12A, CLEC1B, CLEC3B, CLEC4C, CLEC4G, CLIC1, CLIC4, CLIC5, CLINT1, CLMP, CLN5, CLPS, CLSTN1, CLSTN2, CMPK1, CNDP1, CNN1, CNP, CNPY3, CNRIP1, CNTFR, CNTN1, CNTN2, CNTN4, CNTN5, CNTNAP2, COCH, COL10A1, COL11A2, COL15A1, COL18A1, COL2A1, COL6A1, COL6A2, COL6A3, COL9A1, COLEC10, COLEC11, COLEC12, COLGALT1, COMP, CP, CPA4, CPB1, CPB2, CPLX1, CPM, CPN2, CPNE1, CPOX, CPQ, CPXM1, CPZ, CR1, CR2, CRABP2, CRADD, CRAT, CREB3L4, CREG1, CRELD1, CRHBP, CRIPTO, CRISP2, CRISPLD2, CRK, CRKL, CRLF1, CROT, CRP, CRTAC1, CRTAM, CRYBB1, CRYZ, CSF1R, CSF2RB, CSK, CSRP1, CST1, CST2, CST3, CST4, CST5, CST6, CST7, CTRB1, CTRB2, CTSA, CTSB, CTSF, CTSH, CTSO, CTSS, CTSV, CTSZ, CX3CL1, CXCL1, CXCL10, CXCL11, CXCL12, CXCL16, CXCL2, CXCL6, CXCL9, CYB5A, CYB5D2, CYB5R2, DAPK2, DAPP1, DARS1, DARS2, DBI, DCLK1, DCN, DCXR, DDAH1, DDOST, DDT, DDX19A, DDX19B, DDX6, DECR1, DECR2, DEF6, DEFB1, DKK1, DKK2, DKK3, DKKL1, DLD, DLK1, DLK2, DLL1, DLL4, DMKN, DNAJA4, DNAJB11, DNAJB12, DNAJB4, DNAJC10, DNAJC17, DNAJC30, DNER, DNPH1, DOK2, DPEP1, DPEP2, DPP4, DPP7, DPT, DPY30, DSC2, DSC3, DSCAM, DSG2, DTD1, DTD2, DTYMK, DUSP28, DUT, DYNLL2, EBI3, ECH1, ECI1, ECI2, ECM1, EDAR, EDDM3A, EDIL3, EFEMP1, EFHD1, EFNA3, EFNA4, EFNA5, EFNB2, EGF, EGFLAM, EGFR, EIF1AD, EIF2B1, EIF4B, EIF5A, ELANE, EMILIN3, ENDOU, ENG, ENGASE, ENO2, ENO3, ENPEP, ENPP2, ENPP5, ENPP7, ENTPD1, ENTPD5, ENTPD6, EPB41, EPHA1, EPHA10, EPHA2, EPHA4, EPHA5, EPHB1, EPHB2, EPHB4, EPHB6, ERAP1, ERAP2, ERBB3, ERLEC1, ERO1B, ESAM, ESD, ESM1, EVL, F10, F11, F13B, F2, F5, F7, FABP1, FABP2, FABP4, FAH, FAHD1, FAIM, FAM151A, FAM171B, FAM177A1, FAM20A, FAM20B, FAM234B, FAM3B, FAM3D, FAP, FAS, FASN, FBLN1, FBLN5, FBP1, FCER2, FCGR2A, FCGR2B, FCGR3A, FCGR3B, FCMR, FCN1, FCN2, FCN3, FCRL1, FCRL3, FCRL4, FCRL6, FCRLB, FER, FERMT3, FETUB, FGF2, FGF7, FGFBP1, FGFBP3, FGFR1, FGFR3, FGG, FGL1, FH, FHIT, FIS1, FJX1, FKBP1B, FKBP2, FKBP4, FKBP7, FLII, FLRT2, FLRT3, FLT4, FMOD, FN1, FOLH1, FOLR2, FOLR3, FREM2, FRZB, FSTL1, FSTL3, FSTL4, FUT3, FUT5, FUT8, FYN, G3BP1, GAA, GABARAPL2, GALK1, GALNT13, GALNT16, GALNT3, GAS1, GAS6, GBP1, GBP2, GC, GCA, GCDH, GCKR, GCLM, GDF15, GDI2, GFRA1, GFRA2, GFRAL, GGA1, GGA3, GGH, GHR, GKN2, GLCE, GLIPR1, GLIPR2, GLO1, GLRX, GLRX2, GLRX3, GLTPD2, GLUL, GM2A, GMFG, GMPR, GMPR2, GNGT2, GNLY, GNMT, GNPNAT1, GNPTG, GNRH2, GNS, GOLM1, GP1BA, GP5, GP6, GPC1, GPC5, GPD1, GPNMB, GPT, GPX1, GPX7, GRAMD1C, GRB2, GREM1, GREM2, GRHPR, GRN, GSK3A, GSN, GSR, GSS, GSTA1, GSTM1, GSTM3, GSTM4, GSTO1, GSTP1, GSTT2B, GSTZ1, GUCA2B, GUK1, GUSB, GXYLT1, GZMA, GZMK, GZMM, H6PD, HADH, HAGH, HAPLN1, HAPLN4, HARS1, HAVCR1, HAVCR2, HBEGF, HBZ, HDAC2, HDGF, HDGFL3, HDHD2, HEBP1, HEXB, HEXIM1, HGF, HGFAC, HHIP, HIBCH, HINT1, HK2, HK3, HLA-DQA2, HMBS, HNRNPAB, HP, HPCAL1, HPGDS, HRG, HS3ST3A1, HS3ST3B1, HS6ST1, HS6ST3, HSD17B14, HSP90B1, HSPA13, HSPA1A, HSPB1, HSPG2, HSPH1, HTATIP2, HTN3, HTRA1, HYAL1, IBSP, ICAM1, ICAM5, ICOSLG, IDH1, IDI1, IDI2, IDUA, IFI16, IFNAR1, IFNL3, IFNLR1, IGDCC4, IGF1R, IGF2R, IGFALS, IGFBP2, IGFBP3, IGFBP6, IGFBP7, IGFLR1, IGLL1, IGLON5, IGSF3, IGSF8, IL10RB, IL11RA, IL12B, IL12RB1, IL15RA, IL16, IL17B, IL17RA, IL17RD, IL18BP, IL18R1, IL18RAP, IL1R1, IL1R2, IL1RAP, IL1RN, IL20RA, IL22RA2, IL23R, IL27RA, IL2RA, IL2RB, IL33R, IL36R, IL5RA, IL6R, IL6ST, IL7R, IL9, IMPA1, IMPDH1, INHBA, INHBB, INHBC, INPP5B, INSR, IRAG1, IRF3, ISG15, ISLR2, ISOC1, ITGA2, ITIH1, ITIH2, ITIH3, ITIH4, ITIH5, ITLN1, ITPA, IVD, JAG1, JAM3, JUND, KDR, KIAA1549L, KIFBP, KIR2DL3, KIR2DL4, KIRREL2, KL, KLB, KLC1, KLK10, KLK11, KLK13, KLK14, KLK15, KLK7, KLK8, KLKB1, KLRB1, KNG1, KPNA6, KREMEN1, KRT1, KRT5, KYAT3, KYNU, LAG3, LAMC2, LANCL1, LANCL2, LAP3, LAYN, LBP, LCN1, LCP1, LCT, LDHA, LDLRAP1, LEAP2, LECT2, LEFTY2, LEPR, LGALS2, LGALS3, LGALS3BP, LGALS4, LGALS9, LGALSL, LGMN, LGR4, LGR5, LHB, LIFR, LILRA2, LILRA4, LILRA5, LILRA6, LILRB1, LILRB2, LILRB3, LILRB5, LIN7B, LINGO1, LINGO3, LIPN, LMAN2, LMAN2L, LOXL3, LPO, LRIG1, LRIG3, LRP10, LRP11, LRP4, LRP8, LRPAP1, LRRC15, LRRC32, LRRC4C, LRRTM2, LSAMP, LTA4H, LTBP4, LUM, LY75, LY86, LY9, LYN, LYPD3, LYVE1, MAN1A2, MAN1C1, MAN2B2, MANBA, MANEA, MANF, MANSC1, MANSC4, MAP1LC3B, MAP2K1, MAPK12, MAPK13, MAPK14, MAPK3, MAPK9, MAPKAPK2, MAPRE1, MAPRE2, MASP1, MATN2, MATN3, MATN4, MAX, MBL2, MCL1, MDGA1, MDGA2, MDH1, MDH2, MDK, MESD, MET, METAP1, METTL24, MFAP2, MFAP4, MFGE8, MFNG, MGAT2, MGAT4B, MGAT4C, MGP, MIA, MICA, MICB, MIF, MINPP1, MLN, MMAB, MMP1, MMP10, MMP12, MMP13, MMP16, MMP19, MMP2, MMP7, MMP8, MMP9, MPO, MRC1, MRC2, MSMB, MSR1, MST1, MTHFD1, MTHFS, MTHFSD, MTIF3, MTRF1L, MUC16, MX1, MXRA7, MXRA8, MYBPC1, MYO6, MYOC, MYOM2, NAAA, NADK, NAGK, NAGLU, NAGPA, NANS, NAP1L4, NAPA, NAXE, NBL1, NCAM1, NCAM2, NCAN, NCF1, NCK2, NCR1, NCR3, NDNF, NDST1, NECTIN2, NEGR1, NEK7, NELL1, NEO1, NFASC, NFU1, NID1, NID2, NLGN1, NLGN2, NMB, NME2, NME4, NMI, NMRAL1, NMT2, NOG, NOTCH1, NOTCH3, NOTUM, NPDC1, NPL, NPNT, NPPB, NPTX1, NPTX2, NPTXR, NPW, NQO1, NQO2, NRP1, NRP2, NSFL1C, NT5C, NT5C2, NT5C3A, NT5C3B, NT5E, NT5M, NTF3, NTM, NTN1, NTN4, NTNG1, NTRK2, NTRK3, NUCB1, NUDCD3, NUDT12, NUDT2, NUDT5, NUDT9, OAF, OBP2B, OGN, OLA1, OLFM1, OLFM2, OLFML3, OMD, OMG, OPRPN, OSMR, OVCA2, OXT, P4HB, PAK4, PAM, PARK7, PATE4, PCBD1, PCDH10, PCDH9, PCK1, PCNP, PCOLCE, PCOLCE2, PCSK1, PCSK2, PCSK7, PCSK9, PCYOX1, PDAP1, PDCD1LG2, PDCD5, PDCD6, PDCD6IP, PDE5A, PDGFD, PDGFRA, PDGFRB, PDGFRL, PDHX, PDIA3, PDIA5, PDLIM1, PDLIM4, PDXK, PEAR1, PEBP1, PENK, PF4, PF4V1, PFKM, PGAM2, PGD, PGLS, PGLYRP1, PGLYRP2, PGLYRP3, PGM1, PGP, PHPT1, PI3, PIANP, PIGR, PILRA, PIP, PIP4K2A, PKDCC, PKP2, PLA2G12B, PLA2G2A, PLA2G7, PLA2R1, PLAT, PLAU, PLAUR, PLCG1, PLCG2, PLD3, PLEK, PLEKHA1, PLEKHA7, PLOD2, PLTP, PLXNA1, PLXNA4, PLXNB2, PLXNC1, PLXND1, PMEL, PMM2, PNKP, PNLIPRP1, PNLIPRP2, PNP, POFUT1, POFUT3, POGLUT1, POGLUT3, POMGNT2, POR, POSTN, PPA1, PPCS, PPFIA1, PPIA, PPIC, PPID, PPIE, PPIF, PPIH, PPIL1, PPM1A, PPME1, PPP1R1A, PPP2R5A, PPT1, PRCP, PRDX1, PRDX3, PRDX6, PREP, PRG3, PRKCA, PRKCB, PRKCSH, PROC, PROK2, PROS1, PRPSAP1, PRPSAP2, PRSS1, PRSS2, PRSS22, PRSS27, PRSS3, PRSS57, PRSS8, PRTN3, PRXL2A, PSAP, PSAPL1, PSAT1, PSG1, PSG3, PSG4, PSG5, PSG7, PSG9, PSMB1, PSMB4, PSMD9, PSME2, PTGDS, PTGFRN, PTGR1, PTGR3, PTK7, PTN, PTPRJ, PTPRU, PXDN, PYGL, PYY, PZP, QDPR, QPCT, QPCTL, QSOX2, RAB1A, RAB21, RAB5A, RAB6B, RAC1, RAD23B, RARRES1, RARRES2, RBM17, RBP1, RBP4, RBP5, RBP7, RDX, RECQL, REG1A, REG1B, REG3A, REG3G, REG4, RELT, REN, RET, RETN, REXO2, RFK, RGMA, RGMB, RHOC, RIDA, RIPK2, RMDN1, RNASE1, RNASE2, RNASE3, RNASE4, RNASE6, RNASET2, RNPEP, ROBO1, ROR1, ROR2, RPE, RPIA, RPN1, RRM1, RRM2B, RSPO1, RSPO3, RSPO4, RTN4IP1, RTN4R, RTP4, S100A12, S100A14, S100A16, S100A2, S100A4, S100A6, S100A7, S100A9, SAA1, SAA2, SAA4, SAR1A, SARS2, SAT2, SBDS, SCARA5, SCARF1, SCARF2, SCG3, SCGB3A1, SCIN, SCO2, SCUBE1, SCUBE3, SECTM1, SELE, SELENOM, SELENOW, SELL, SELP, SELPLG, SEMA3C, SEMA3E, SEMA3G, SEMA4A, SEMA4D, SEMA5A, SEMA6A, SEMA6B, SEMA7A, SERPINA1, SERPINA10, SERPINA11, SERPINA12, SERPINA3, SERPINA4, SERPINA5, SERPINA9, SERPINB1, SERPINB13, SERPINB5, SERPINB8, SERPIND1, SERPINE1, SERPINE2, SERPINF1, SERPINF2, SERPING1, SERPINH1, SEZ6L, SFRP1, SFRP4, SFTPB, SFTPD, SH3BGRL2, SH3BGRL3, SH3BP2, SH3GLB2, SHANK3, SHBG, SHC1, SHH, SHMT1, SIGLEC12, SIGLEC14, SIGLEC15, SIGLEC5, SIGLEC6, SIGLEC7, SIGLEC9, SIRPA, SIRPB1, SIRPG, SLAMF1, SLAMF6, SLAMF7, SLIT2, SLITRK1, SLITRK3, SLITRK5, SLITRK6, SLPI, SMAD1, SMAD2, SMAP1, SMOC1, SMOC2, SMPD1, SMPDL3A, SMTN, SNTB1, SNUPN, SNX1, SNX8, SOD3, SORD, SPARC, SPARCL1, SPATA20, SPHK1, SPINK1, SPINK2, SPINK4, SPINK5, SPINK6, SPINK7, SPINT1, SPINT2, SPINT3, SPOCK2, SPOCK3, SPON1, SPON2, SPP1, SRA1, SRGN, SRI, SRL, ST13, ST3GAL1, ST3GAL6, ST6GALNAC6, ST8SIA6, STAMBP, STARD5, STAT3, STAT6, STC1, STIM1, STMN1, STX7, STX8, SUGT1, SULT1A3, SULT2A1, SUMO3, SVEP1, SWAP70, SYK, TAC1, TAFA5, TAGLN2, TALDO1, TAPBP, TAPBPL, TARS1, TAX1BP3, TBCB, TBCE, TBL2, TCL1A, TCN1, TCN2, TEC, TEK, TESC, TF, TFF1, TFF2, TFPI, TFPI2, TFRC, TGFBI, TGFBR3, TGM2, TGM4, THBS2, THBS3, THBS4, THG1L, THSD1, TIE1, TIGIT, TIMD4, TIMP2, TIMP3, TIMP4, TINAGL1, TIRAP, TLL1, TLR1, TLR3, TMEFF1, TMEM106B, TMEM132A, TMEM132B, TMEM132C, TMEM132D, TMEM190, TMPO, TNC, TNFAIP3, TNFAIP6, TNFAIP8, TNFRSF10D, TNFRSF11B, TNFRSF17, TNFRSF19, TNFRSF1A, TNFRSF1B, TNFRSF21, TNFRSF6B, TNFSF12, TNFSF13B, TNFSF15, TNFSF8, TNR, TNXB, TOLLIP, TP53I3, TPI1, TPP1, TPSAB1, TPSB2, TPST1, TPST2, TPT1, TRABD2A, TREM1, TREM2, TREML2, TRIL, TRIM3, TRIP10, TSG101, TSTD1, TWSG1, TXNDC12, TXNDC15, TXNDC5, TXNL4B, TXNRD1, TYMP, TYRO3, UBASH3B, UBE2F, UBE2I, UBE2K, UBE2N, UBLCP1, UCMA, UFC1, UGDH, UGT1A1, UGT1A6, ULBP3, UNC45A, UNC5B, UNC5C, UNC5D, UPP1, UROD, UROS, USP15, USP8, UST, UXS1, VASN, VAT1, VAV1, VCAM1, VEGFA, VEGFC, VIM, VIT, VNN2, VOPP1, VPS26A, VPS4A, VSIR, VTA1, VTI1B, VWA1, VWA2, VWC2, WARS1, WFDC1, WFDC2, WFDC5, WFIKKN1, WFIKKN2, WIF1, XCL2, XPNPEP1, XRCC4, XXYLT1, YWHAB, YWHAG, YWHAH, ZFAND1, ZYX

Column: Table_1.xlsx-Table_S7-Table_S7_Genome-wide_significant_association_of_SNPs_as_genetic_instruments_of_prioritized_proteins
Genes (12): A4GALT, CTSF, GCDH, GPX1, HAPLN4, LAYN, MST1, PARK7, PDCD6, POGLUT3, SNUPN, TLR1
